Source: Rummagene, which extracts columns of genes from supplementary tables. Genes are given as human symbols even where the study used another organism, and not in the table's order.

Genes (8): CARS1, CTBP2, CTSZ, DEPTOR, ENO3, FOXM1, MYH9, PARP14
Column: crt-2017-125.nxml--Group
Caption: 11 genes, reinforcing the pathogenic role of the identified variants showing three different effects (**Table 1**)  Expression levels of 11 cancer-related germline variants (fold-change > ±1.5)Group 1: Underexpressed in tumoral tissue (fold-change ≤ 0.66)MYH9CTSZGroup 2: Underexpressed in both normal and tumoral tissue (fold-change ≤ 0.66)CARSDEPTORGroup 3: Overexpressed in tumoral tissue (fold-change ≥ +1.5)ENO3PARP14CTBP2FOXM1

Paper: PMC5912139
